Paper: PMC9484647
Source: Rummagene, which extracts columns of genes from supplementary tables. Genes are given as human symbols even where the study used another organism, and not in the table's order.

Column: cir-146-917-s011.xlsx-Drug-gene_interactions-Search_Term; cir-146-917-s011.xlsx-Drug-gene_interactions-Match_term; cir-146-917-s011.xlsx-Drug-gene_interactions-Gene
Genes (13): CHRNA5, TGFB1, DHX36, EHMT2, PDE3A, SLC22A3, CCHCR1, BCAR1, CARM1, SMARCA4, FES, SMAD3, CETP

Column: cir-146-917-s005.xlsx-sQTLs_of_CAD_SNPs-Gene_ID; cir-146-917-s005.xlsx-sQTLs_of_CAD_SNPs-Gene_Name
Genes (287): EIF6, SERPINH1, BACH1, ZHX3, ZNF558, RAB23, LDLR, NT5C2, C4B, DDX39B, ARHGEF26, GFM2, DOCK6, ARID4A, KIAA0586, BLTP3A, SSH2, RPS10-NUDT3, MAP1LC3A, SIK3, PAPOLG, MRPL9, GUCY1A1, DHX58, GSTM4, ARVCF, PROCR, MRPL38, PRELID3B, TAF13, CPNE1, ATP5MK, FLT1, SMIM29, INPP5B, WHR1, HAUS8, PTK7, DENND5A, AMPD2, ILF3, MAP6, ARHGEF12, SARS1, NSRP1, SETD9, STAT5A, ANXA11, PCSK7, CCDC92, EHBP1L1, ARMH4, POC1B, NT5DC2, LRRC23, PSORS1C1, GOLPH3L, HLA-B, REST, FKBP5, GNL3, TMEM106B, HTRA1, MORF4L1, DCLRE1B, NCOA6, IP6K2, WFDC3, TMEM150A, NAGLU, GLT8D1, PDS5B, LRBA, C5, HBP1, IST1, VASP, FDX1, BCL11A, BLZF1, CALCOCO2, GLI1, ZNF507, BANF1, ST3GAL4, ICA1L, ATXN2, HLA-C, ABCB9, FANCE, CFL1, SMAD3, TDRKH, SH2B3, NLRC5, FER, MAD2L1, SOX6, TDO2, CARM1, PARP12, TBX20, C19orf38, MST1, SLC35G2, CCNL1, MICA, DNAH10, PRIM2, CFAP299, NUDT5, ACOT8, LRRC2, SPINT4, NUDC, SHMT1, SH3BP4, LIPA, RNF123, TRIM65, DMAC2, TANGO2, CSGALNACT1, PHTF1, IGF2BP1, SMUG1, ITCH, RPS6KL1, C2, TCF19, RWDD2B, CUEDC2, PEX6, ADAMTS7, UTP25, SMG6, LOXL4, SPAG4, CACFD1, AXL, TRPC4AP, ZEB2, FRA10AC1, CETP, LTBP3, MLH3, COG2, C4A, GSS, MTAP, NME7, MLX, SUSD2, MICB, BCAR1, OPA3, RAI1, NAV1, R3HCC1L, GEM, RELA, COG5, RNF181, DNM2, VPS11, PSRC1, PLEKHA1, MIA3, MIER3, ATP11A, IFIT5, PPP2R3A, KCNH2, UGCG, GIGYF2, IRAG1, BAG6, SPECC1L, PSMA4, CTSS, SLC68A1, APOC1, IRF6, PLCE1, GSTO1, ARIH2, MTSS1, KCNC4, EHMT2, RNF10, PRRC2A, CCBE1, LY6G5C, IL31RA, FBF1, TXNL4B, CTSH, FAIM, NFKBIL1, DPY19L3, BCS1L, TOM1L2, ZDHHC18, DPH1, RASGEF1B, CTSA, COMT, IL6R, BMAL1, GOSR2, TMEM254, TGFB1, TAGLN, NRCAM, GGCX, RPL7A, TTC13, FGD6, MMP24OS, MAN2A2, ILRUN, RPL17-C18orf32, SHROOM3, DRC3, POLK, SRR, ACYP1, DDX59, POLR2D, PCSK9, POC5, CFDP1, LPIN3, CEP20, EFCAB5, ARHGAP42, VEZT, EML1, R3HDM2, MYPOP, HYOU1, PIGV, PPT2, HMGCR, DXO, B3GNT8, CAVIN1, OAZ3, AIRIM, DHX38, CDKN1A, STAT6, SMARCA4, TTLL12, HMBS, MYO9B, CCDC158, CCHCR1, FRMD8, BCAS3, FN1, FOSL1, PELO, CELSR2, PCNX3, CNTRL, CEP70, SIPA1, DSTN, SLC22A3, SCYL1, NR3C2, ZNF664, ABI2, HLA-DMB, JCAD, FYCO1, FHL3, MRAS, KANK2, FES, P4HA2, SUFU, ARL17B, UNC13A, EDN1, WBP2

Column: cir-146-917-s007.xlsx-eCAVIAR-Gene_ID; cir-146-917-s007.xlsx-eCAVIAR-Gene_name
Genes (47): SYPL2, ICA1L, B3GNT8, NBEAL1, POC1B, UBA7, JCAD, SFXN2, FES, SMAD3, APEH, CCDC97, SLC22A3, HIC1, SNF8, SMG6, NLRC5, MRAS, CARM1, SEMA5A, MAT2A, PCCB, PDE3A, BMAL1, FGD6, VEZT, CSNK2B, CHRNA5, CETP, AMIGO1, CDC123, CARF, EIF6, PROCR, CCHCR1, SRR, TCF21, MIA3, TDRKH, HLA-DMA, REST, CTSH, PAFAH1B1, VAMP5, AIDA, MORF4L1, MRPL9

Column: cir-146-917-s004.xlsx-Cis-eQTLs_of_CAD_SNPs-Gene_ID; cir-146-917-s004.xlsx-Cis-eQTLs_of_CAD_SNPs-Gene_name
Genes (305): PCNX3, ITCH, SPPL3, BUD13, ATP5MC1, PEMT, TDRKH, PSRC1, WFDC3, VEPH1, SF3A3, TP53I13, FBXW2, WIPI1, DDAH2, XRRA1, VAMP5, POLK, IFI35, VPS11, ABHD15, ST3GAL4, CYP21A2, TOM1L2, UQCC1, C6orf47, PPP2R5D, CPNE1, WFDC10B, TOMM40, HCRT, RAC1, TEAD3, VEZT, SLC27A6, RPS6KL1, DNAJC13, SLC22A3, SKIC2, PSMA4, TLCD5, MAP3K7CL, C12orf43, TAF1A, NSRP1, ACTR10, PROCR, PBX2, B3GNT8, IQCF5, TTLL12, HMBS, BACH1, DNAH10, NEK9, DENND5A, ACYP1, CENPW, MYH7B, FES, CCDC158, BLZF1, ORC4, GOLPH3L, HNRNPUL1, DPH1, DNTTIP1, PHETA1, NCK1, FER, SRR, TSPAN14, KCTD2, UTP11, STN1, SH3BP4, EHMT2, GPATCH3, LRRC37A, CDC123, WDR6, MMP24OS, DHX58, DRC3, QPCTL, HHIPL1, CKM, STAT6, TMEM150A, C11orf58, GSN, SREBF1, PDE3A, SLC68A1, TAF11, TMED10, FOSB, CFTR, CFL1, LIPA, C5, ANKDD1B, CCT8, ZC3HC1, MORF4L1, COG5, PARP12, LRRC37A2, REST, ZNF451, SNRPD2, ATP6V0A2, POC1B, MICB, KANK2, CCNL1, CHRNA3, PCCB, ILRUN, N4BP2L2, MLH3, NELFCD, ADAR, NT5DC2, PRELID3B, OR52E8, UBE2Z, DHODH, ZDHHC4, IRAG1, SIX5, SNRPC, FAM171B, CTSH, RNASEH2C, DHX36, IFI27L1, SSH2, GGCX, RAI1, PDS5B, ZDHHC8, NBEAL1, LPIN3, MRAS, ZNF474, PEX6, ZEB2, HYAL3, R3HDM2, GIGYF2, PDGFRA, MRPL9, CHRNA5, EIF1AD, ZNF652, DPY19L1, MAT2A, BORCS7, CPNE2, ACKR4, MSL2, BMP1, MARK4, NELFE, ATF6B, FURIN, CFDP1, AGT, FIBP, LY6G5C, DAG1, COG2, ENSA, CARF, ARL3, PDGFD, DYNC2LI1, VAMP8, TENT5A, SGSM2, NPHP3, SIPA1, BMAL1, NEMP1, LRP1, ADAMTS7, SERPINH1, ZNF664, HIC1, GIP, MYO9B, PSORS1C1, ZNF827, GOSR2, NME7, CCDC97, NXPH4, HSD17B1, CETP, BCAR1, B9D2, TCF21, SLC37A4, RFT1, ACAD10, METTL16, MAPKAPK5, IGF2BP1, HINFP, MIA3, SAP130, CSNK2B, PDLIM4, BAG2, SERPINA10, IFIT5, NGEF, FGD6, HTRA1, HBP1, SEMA5A, FBN2, NLRC5, TFPI, ARHGAP42, GSTM4, MTAP, TMEM106B, SURF1, NFKBIL1, SFXN2, CNTNAP1, SCIN, HAUS8, TWIST1, SMG6, REXO4, PHTF1, ARNT, SHC1, APOC1, ANKRD13B, DMWD, EDNRA, DAGLB, SNF8, DXO, ABI3, CARM1, INHBE, BAG6, MAP1S, MAP3K11, ERCC2, HLA-DMA, HLA-DMB, PRKAR2A, NCOA6, DMBT1, FHL3, MICA, ITGA1, CCHCR1, RASGEF1B, SLCO1C1, SPRY4, INPP5B, SUSD2, NOC3L, DHX38, MLX, BLMH, ARHGEF26, GNGT2, EIF6, CAMSAP2, EFCAB5, UNC13A, NAGLU, SLC22A5, SMARCA4, RAB23, ICA1L, APEH, UBA7, ABCF1, PIGV, TAP2, STXBP3, ATP1B1, SMAD3, TRPC4AP, CCDC181, SETD9, STAG1, IGFL1, EIF2B2, TGFB1, BLTP3A, GLI1, ARVCF, PPP1R37, ZNRD2, HLA-C

Column: cir-146-917-s008.xlsx-SMR_HEIDI-Gene_ID; cir-146-917-s008.xlsx-SMR_HEIDI-Gene_name
Genes (37): BMP1, SMG6, TMED10, EIF2B2, ELL, DHX36, CARF, NBEAL1, MLH3, FGD6, CARM1, SEMA5A, RAB23, SNF8, SMAD3, SKIC2, TCF21, CENPW, BCAR1, BROX, BMPR2, PCNX3, SLC22A3, REST, MAP1S, SMARCA4, ARHGAP42, TGFB1, TENT5A, NEK9, ILRUN, HIC1, FES, PAFAH1B1, MORF4L1, SERPINH1, EHMT2

Column: cir-146-917-s010.xlsx-Druggability-Search_term; cir-146-917-s010.xlsx-Druggability-Match_term
Genes (38): CETP, TMED10, BCAR1, SMAD3, UBA7, RAB23, SRR, BMAL1, PROCR, MRAS, NEK9, EIF6, REST, PDE3A, FES, SERPINH1, BMP1, BMPR2, PAFAH1B1, HLA-DMA, EHMT2, CSNK2B, PCCB, APEH, TGFB1, CHRNA5, CTSH, ELL, MAT2A, CARF, MLH3, SLC22A3, SMARCA4, SNF8, TCF21, SFXN2, CARM1, VAMP5

Column: cir-146-917-s019.xlsx-Literature-Ensembl_ID
Genes (69): PROCR, SMAD3, CETP, BMPR2, PCNX3, TDRKH, POC1B, MIA3, BMP1, CCHCR1, CARM1, SKIC2, NEK9, REST, SLC22A3, CARF, ELL, SRR, JCAD, CTSH, MRAS, B3GNT8, SYPL2, CENPW, VAMP5, UBA7, ILRUN, BCAR1, SNF8, APEH, SERPINH1, ARHGAP42, MORF4L1, FGD6, BMAL1, VEZT, FES, NLRC5, DHX36, EHMT2, ICA1L, SMARCA4, HLA-DMA, AMIGO1, MRPL9, CSNK2B, TGFB1, EIF6, CDC123, TMED10, CHRNA5, PDE3A, SMG6, PCCB, MAT2A, RAB23, SFXN2, MAP1S, PAFAH1B1, TENT5A, BROX, EIF2B2, AIDA, NBEAL1, CCDC97, MLH3, HIC1, SEMA5A, TCF21

Column: cir-146-917-s019.xlsx-Literature-Gene
Genes (68): TDRKH, FES, HLA-DMA, PCNX3, BMP1, CDC123, CCHCR1, EHMT2, CETP, VEZT, MRAS, VAMP5, MIA3, CHRNA5, MAT2A, CCDC97, EIF6, SEMA5A, CARM1, APEH, ILRUN, CARF, SMARCA4, FGD6, SKIC2, DHX36, TCF21, TENT5A, RAB23, B3GNT8, CSNK2B, ELL, CTSH, TGFB1, MRPL9, SYPL2, MAP1S, ICA1L, SLC22A3, MORF4L1, NEK9, HIC1, MLH3, PAFAH1B1, NLRC5, UBA7, TMED10, PROCR, EIF2B2, REST, BCAR1, JCAD, AIDA, SMG6, SMAD3, NBEAL1, POC1B, CENPW, SERPINH1, PDE3A, SNF8, AMIGO1, PCCB, SRR, SFXN2, BROX, ARHGAP42, BMPR2

Column: cir-146-917-s012.xlsx-Co-expressed_gene_modules-Module_hub_gene_ID; cir-146-917-s012.xlsx-Co-expressed_gene_modules-Gene_name
Genes (16): TMEM132A, SLC25A36, OPRPN, WASHC4, SH3PXD2A, RTL8C, RPL10A, AURKB, PCK2, IMPDH2, YIPF6, RANGAP1, CHID1, IPO7, PDZRN3, COX5A
